Paper: PMC6420577
Source: Rummagene, which extracts columns of genes from supplementary tables. Genes are given as human symbols even where the study used another organism, and not in the table's order.

Column: 41598_2019_40915_MOESM3_ESM.xlsx-Table_Final-Supplementary_Dataset_1_Overlap_among_three_independent_global_gene_analysis_methods
Caption: cardiac differentiation, miRNA target prediction was performed using the Ingenuity software (Qiagen). In total, **1**  Supplementary Dataset 1
Genes (157): ABCA7, ABTB3, ADAMTS14, ADRA2A, AGMAT, ANKRD24, ARHGAP45, ARPC5, ATAD3B, ATCAY, ATP1A2, ATP1B2, BEX4, C2orf81, CADPS2, CCDC184, CCSAP, CD300A, CD74, CEND1, CENPV, CFAP298, CHCHD2, CHLSN, CNKSR2, COL9A1, CREB3L4, CRYAB, CSKMT, CTSH, CTSZ, DDB2, DDX53, DGKK, DHRS3, DOCK2, DOCK9, EEF1A2, EIF4E1B, EMC9, FBXO41, FHL1, GABRA3, GABRG1, GAREM2, GKAP1, GNAS, GPC3, GPM6B, GPR108, GPR143, HCN1, HDHD3, HEY2, HIP1, HLA-DMA, HLA-DRA, HPRT1, HRH3, HTR2C, IFITM2, JADE1, JPH4, KANK1, KATNAL2, KDM4C, KIAA1143, LPAR3, MAP2K5, MAP3K15, MAST1, MCM5, MFGE8, MIB2, MID1IP1, MPZ, MSH2, MT1H, MX2, MYL5, NPAS1, NPDC1, NPPC, NPW, NXPH2, OLFM2, P2RX5, PAFAH1B3, PAK1, PAK3, PCSK5, PDXDC1, PF4, PIM2, PIWIL2, PMEL, POU3F4, PPM1E, PRKAR2B, PTPA, PTPRU, PYGM, RAB11FIP4, RAB34, RABGGTB, RASAL3, RASGRP2, RASL11A, RILPL2, RIPK1, RMI2, RTN1, S1PR5, SALL2, SCG5, SCHIP1, SCN8A, SGSM1, SH2D3C, SHROOM2, SIPA1, SIX5, SLC18A2, SLC1A6, SLC7A1, SLC7A2, SNAI3, SRRM3, SRSF5, SSBP3, STAG2, STXBP6, STYXL1, SUSD4, SYCP2L, SYT11, SYT6, TAC3, TCEAL5, TCEAL7, TCERG1L, TCFL5, TDRD1, TFEB, TMEM59L, TRIM2, TUFM, UBA1, UBE2L6, UBP1, VAMP2, VAMP4, ZDHHC22, ZDHHC9, ZNF714, ZNF718, ZNF860

Column: 41598_2019_40915_MOESM3_ESM.xlsx-Table_Final-Unnamed_1
Caption: cardiac differentiation, miRNA target prediction was performed using the Ingenuity software (Qiagen). In total, **1**  Supplementary Dataset 1
Genes (681): AADAT, ABCA1, ABCB6, ABCD1, ACADVL, ACE2, ACKR2, ACKR3, ACOX3, ACTC1, ADAM19, ADAMTS9, ADD3, AFF1, AGL, AHNAK, AIRE, AKAP12, AKR1C1, ALDH1A3, ALDH3A2, AMOTL1, AMOTL2, ANGPT1, ANK2, ANKRD1, ANKRD6, ANKS1B, ANPEP, APCDD1, APEX1, APLNR, APOA1, APOB, APOBEC3G, APOC1, ARHGAP29, ARHGAP40, ARHGAP45, ARL4D, ARRB1, ARSL, ASF1A, ASPN, ATP12A, ATP2B1, ATXN1, B4GALT1, BACE1, BAG2, BCAR3, BCAT1, BDKRB2, BGN, BHLHE22, BMP2, BMP5, BRWD3, BTG2, C1QTNF6, C5, CALD1, CAMK2D, CAMKMT, CAMTA2, CAP2, CAPN13, CAPZB, CAT, CAVIN3, CCDC141, CCDC167, CCDC80, CCDC92, CCKBR, CCL2, CD177, CD59, CDA, CDH13, CDH2, CDH6, CDKN2B, CDYL, CELF2, CENPT, CER1, CFLAR, CHN1, CHODL, CLDN11, CLEC16A, CLIP1, CLIP4, CLMP, CLN8, CLTB, CLTRN, CNDP2, CNN1, CNTNAP2, COL13A1, COL1A1, COL1A2, COL2A1, COL3A1, COL4A1, COL4A2, COL5A2, COL6A3, COL9A3, COLEC12, COMT, COPA, COPB1, CPEB4, CPSF4, CRB3, CSMD3, CSRP1, CST1, CST3, CTSF, CXCR4, CYP26A1, CYP27A1, CYRIB, DAB2, DACT2, DCN, DDIT3, DDIT4L, DDR2, DDX3Y, DEFA6, DGCR6, DIO2, DKK1, DLC1, DMKN, DMTN, DNAJC15, DNMT3L, DOCK8, DPEP1, DPP4, DSP, DUSP10, DUSP18, DUSP4, DUSP5, DUSP6, DUT, DYNC1I1, EBF1, ECM1, EEPD1, EGFLAM, EIF1AY, ELL2, ELOVL2, EMB, EMC9, EMP1, ENC1, EOMES, EPB41L3, EPHA2, EPHA3, EPHA4, EPHA7, EPHB3, EPOP, EPS8L2, EPSTI1, ETS1, ETV5, F13A1, F3, FAM107B, FAM13C, FAM167A, FAM169A, FAM184A, FAM43A, FAM89A, FARP1, FBN2, FGF10, FGF13, FGF17, FGF8, FLNA, FLRT2, FLRT3, FMNL3, FMO5, FN1, FOXA2, FOXB2, FOXJ3, FOXK1, FOXP4, FOXQ1, FRZB, FSHR, FST, FSTL5, FUT8, FZD4, GAD1, GALNT10, GAS1, GAS2L1, GAS6, GASK1B, GATA3, GATA4, GATA6, GATM, GCLM, GDF15, GLIPR1, GLIPR1L1, GLIPR2, GLIS3, GNB4, GPR37, GPR39, GPR87, GREM2, GRP, GSC, GSTM1, GSTO1, GSTT1, GUCA2A, H2BC14, HAND1, HAND2, HAS2, HCFC2, HEG1, HES4, HGF, HHEX, HIPK2, HLA-B, HMGA2, HMOX1, HNF1B, HNF4A, HOXA11, HSPB8, HSPG2, IDH1, IER5L, IFI44L, IFITM1, IFITM3, IFRD1, IGF2, IGFBP5, IGFBP6, IHH, IL17RD, IL1R1, IL32, INHBA, IRAK1, ITGA5, ITGAV, ITLN2, IVNS1ABP, JCAD, JUN, KAZALD1, KCNE3, KCNE4, KCNF1, KCNG1, KCNJ16, KCTD6, KDM5D, KEL, KIAA0825, KIAA1217, KIF26B, KIFC3, KLF5, KLF6, KLF7, KLF8, LAMA1, LAMA2, LAMA4, LAMP3, LEFTY2, LGALS12, LGR5, LHX1, LHX9, LIFR, LIMK2, LIPG, LIPH, LIX1L, LMCD1, LMNA, LOC391322, LOX, LOXL4, LPAR6, LPP, LRATD2, LRIG3, LRP1, LRP8, LRRC3, LRRN3, LRRTM3, LUM, LY6K, LYST, LZTS1, MACROH2A1, MACROH2A2, MAFG, MAGED1, MAMDC2, MAML3, MAN1A1, MATCAP2, MATN3, MBNL2, MCC, MCF2L2, MDM2, ME1, MEIS1, MEIS3, MEOX2, MFAP3L, MFAP4, MGST2, MIDEAS, MIXL1, MKX, MLLT6, MME, MMP14, MMP2, MNX1, MSN, MSRB3, MSX2, MTA2, MXRA5, MYADM, MYL4, MYL6B, MYL9, MYO1C, MYOF, MYOM2, MYORG, MYRF, NANOGP8, NAV2, NBPF3, NCAM1, NDRG4, NECAB1, NEDD4L, NEFM, NFIB, NFKBIA, NHSL1, NIBAN1, NLGN4Y, NOG, NPNT, NPPB, NR2F2, NR4A3, NRG1, NRIP1, NRP1, NT5E, NTN1, NTN4, NTNG2, NTS, NUAK2, NUDT15, NUDT4, OAF, OLR1, OSGEP, OSMR, OTX2, P3H2, PAG1, PALLD, PATJ, PATZ1, PCDH10, PCDH11Y, PCDHA10, PCDHB2, PCDHGC3, PCGF1, PCMTD2, PDE4D, PDE7A, PDE7B, PDGFC, PDGFRA, PDLIM3, PDZK1, PERP, PGAP6, PGPEP1, PHC2, PHLDB2, PHPT1, PIAS3, PIP5K1B, PITX1, PITX2, PKIB, PLAGL1, PLAUR, PLCD1, PLCE1, PLCXD2, PLCXD3, PLEC, PLPP4, PLXNA2, PMEPA1, PMP22, POMC, PORCN, POSTN, PPFIBP2, PPM1K, PPP1R13L, PPP1R16A, PPP1R18, PRDM1, PRDM2, PRICKLE1, PRKD3, PRRX1, PRSS23, PRSS35, PSMD13, PSMD9, PSME4, PTGR1, PTMS, PTPN21, PTPRM, PVR, PWWP2B, QNG1, QPCT, RAB17, RAB5A, RAI1, RALBP1, RANBP9, RARB, RASGEF1B, RBFOX2, RBM20, RBM24, RBP1, RCOR3, RDX, RGCC, RGMB, RGS4, RHBDF1, RHOBTB3, RHOU, RIPK4, RIPOR2, RIPPLY3, RNASE1, RNF11, RNF168, RNF19A, ROR2, RPL8, RPRM, RPS10, RPS4Y1, RREB1, RSPO3, RUNX1, RWDD2B, S100A11, S100A13, S100A16, S1PR3, SACK1H, SAMD3, SAMD5, SCD5, SEMA3C, SEMA3E, SEMA5A, SEMA6D, SEPTIN9, SERHL2, SERPINB6, SERPINB9, SERPINE2, SERTAD3, SETD7, SFN, SGMS1, SH3BGR, SH3RF1, SHB, SHH, SHISAL2B, SHMT2, SHOX2, SIL1, SLC1A1, SLC2A3, SLC2A4RG, SLC35A3, SLC38A7, SLC39A8, SLC3A2, SLC40A1, SLC46A3, SLC7A11, SLC7A7, SLC9A9, SLCO2A1, SLITRK2, SMARCD3, SMPD1, SNAI2, SNRPN, SNX10, SOCS2, SORBS3, SOX17, SP5, SPATS2L, SPON2, SPRY2, SPTLC3, SRGAP1, ST3GAL1, ST6GALNAC2, ST8SIA2, ST8SIA4, STARD10, STC1, STON2, STX16, SUB1, SUCLA2, SULF1, SULF2, SVIL, SYTL1, TBC1D2, TBC1D23, TBL1Y, TBX2, TBX3, TBXT, TCF4, TCIM, TCN2, TCTA, TDRD7, TENM3, TENM4, TENT5A, TES, TFF1, TFF3, TFPI, TGFB1, TGFB2, THBS4, THNSL2, TIMP3, TIPARP, TJP2, TLK1, TLL2, TMC6, TMC7, TMEM123, TMEM135, TMEM144, TMEM150C, TMEM88, TNC, TNFRSF11B, TNFRSF19, TNNC1, TNRC18, TP53INP1, TP53INP2, TPK1, TRIB2, TRIB3, TRMT44, TRPS1, TSKU, TTC23, TTC29, TTC3, UACA, UBASH3B, UBE2J1, UNC93A, UPP1, USP2, USP3, UTS2, UTY, VAMP8, VANGL1, VIL1, VIM, WARS1, WDPCP, WIPF1, WLS, WNK1, WNT3, WWTR1, YAF2, YPEL2, ZBTB20, ZCCHC24, ZEB1, ZEB2, ZFHX4, ZFP57, ZFY, ZIC1, ZIC2, ZMIZ1, ZNF229, ZNF354C, ZNF440, ZNF441, ZNF454, ZNF502, ZNF503, ZNF516, ZNF528, ZNF560, ZNF568, ZNF578, ZNF589, ZNF600, ZNF608, ZNF611, ZNF655, ZNF69, ZNF703, ZNF737, ZNF808, ZNF83, ZNF850, ZNF880, ZNF90

Column: 41598_2019_40915_MOESM3_ESM.xlsx-Table_Final-Unnamed_2
Caption: cardiac differentiation, miRNA target prediction was performed using the Ingenuity software (Qiagen). In total, **1**  Supplementary Dataset 1
Genes (18): AMMECR1, API5, BCOR, BRWD1, CHCHD2, CLEC4G, GLIPR1, HELB, KDM6A, NKTR, PF4, POMZP3, PRUNE2, RBMX, RC3H1, SKIL, SORBS2, SRSF11

Column: 41598_2019_40915_MOESM3_ESM.xlsx-Table_Final-Unnamed_3
Caption: cardiac differentiation, miRNA target prediction was performed using the Ingenuity software (Qiagen). In total, **1**  Supplementary Dataset 1
Genes (9): ACTN3, PLCB1, SYNPR, TMEM163, TMEM64, U2AF1L4, VWDE, ZNF229, ZNF354C

Column: 41598_2019_40915_MOESM3_ESM.xlsx-Table_Final-Unnamed_4
Caption: cardiac differentiation, miRNA target prediction was performed using the Ingenuity software (Qiagen). In total, **1**  Supplementary Dataset 1
Genes (933): AACS, AADACL3, AARD, AARS1, ABCD2, ABHD15, ABRA, ACAA1, ACAT2, ACER2, ACOD1, ACOX1, ACRV1, ACSL1, ACTC1, ACTN1, ACTR6, ADAM19, ADAMTS5, ADAMTS9, ADAMTSL1, ADAMTSL3, ADARB2, ADCY3, ADGRB3, ADH4, ADIPOR2, ADM, ADO, ADRB1, AFF1, AFF4, AFMID, AIF1L, AKAP5, AKIRIN1, ALAS2, ALKAL2, AMELY, ANKIB1, ANKRD1, ANKRD12, ANKRD34A, ANKRD40, ANKRD44, ANKRD49, ANLN, ANO3, ANO8, ANP32E, AOAH, AP1AR, APBB2, APH1B, APOB, APOC2, APPL1, AQP8, ARAF, ARAP2, ARF1, ARF6, ARG1, ARHGEF10, ARHGEF12, ARID4B, ARL13B, ARL14EP, ARL2BP, ARMC1, ARMC2, ARPC2, ARRDC4, ASB5, ASB7, ASPH, ASPN, ASXL2, ATG3, ATOX1, ATP8B1, ATXN3, AURKA, B3GALT2, BCAT2, BCL11B, BCL2L11, BLTP1, BMPR2, BSN, BTLA, C11orf24, C19orf12, C21orf91, C2CD4C, C5orf24, C8orf33, CABS1, CACNA2D1, CAMK2A, CASD1, CASK, CBLN4, CCDC179, CCDC186, CCDC85C, CCL13, CCNC, CCNE2, CCNJL, CCR9, CD177, CD69, CDC27, CDC42, CDC42EP2, CDH10, CDK5R1, CDKL4, CDKN1A, CDKN1C, CDKN3, CEP41, CES5A, CETN1, CFAP263, CFAP418, CHCHD10, CHMP7, CHRM5, CHST1, CHST7, CIC, CLDN11, CNEP1R1, CNIH1, CNNM4, COG3, COL19A1, COL1A2, COL27A1, COX20, CPEB4, CPTP, CREB1, CXCL5, CXXC4, DAB2IP, DACT1, DCAF6, DDHD2, DENND4B, DKK3, DMP1, DMRT1, DMRT2, DNAAF9, DNAJB12, DNAJB9, DNAJC27, DOCK5, DOK5, DPP10, DRGX, DSCAML1, DSTYK, DTX2, DUS2, EBAG9, EFR3A, EID2B, EN2, ENPP6, ERMP1, ESCO1, ESRP1, EVI5, EVX2, FAAH2, FAM110B, FAM133B, FAM135A, FAM174A, FAM20C, FAM24A, FAR1, FASLG, FBXO15, FBXW7, FCRL2, FGL1, FHL3, FMN2, FNBP4, FNDC3B, FNIP2, FOSL2, FOXG1, FOXP2, FRY, FXR1, FZD10, G3BP2, GAA, GATA2, GATA6, GCM1, GDF11, GEMIN2, GFPT2, GIT2, GLRA1, GLYR1, GNAQ, GNPDA1, GNS, GOLGA1, GOLGA3, GOLGA4, GPR137C, GPR173, GPR180, GRAMD2B, GRHL1, GRIA1, GRK5, GTF2A1, GTSF1L, HAND1, HAND2, HAS3, HCN2, HDIP1, HERPUD2, HES2, HIPK3, HMX3, HOXB8, HOXC12, HOXC4, HOXD1, HPS6, HYCC2, IBTK, IDH1, IDO1, IDUA, IFIT2, IFITM1, IFT43, IKZF4, IL36B, IMPA2, INAFM1, ING2, INSL5, IPO5, IQGAP2, IRS2, ITGA5, ITGA6, ITGA8, ITGAV, ITGB3, ITM2B, ITPR1, ITPRID2, JOSD1, KAT2B, KBTBD8, KCTD2, KIF5B, KIFBP, KLF2, KLF4, KLF6, KLHL14, KLHL15, KLHL3, KLHL31, KLRC4, KLRF1, KMT5B, KRT71, KRTAP5-11, LATS2, LDLRAD4, LIN54, LMBR1L, LMO2, LMTK1, LONRF3, LPP, LRATD1, LRP1B, LRRC38, LRRC74A, LY6E, LYSMD4, LYST, MAGEC2, MAP2K4, MAPRE1, MARK1, MATN2, MCOLN2, ME1, MEF2D, MEIS3, MIA3, MMD, MMP10, MOAP1, MOB3A, MORC3, MPP1, MPP7, MRS2, MSR1, MSRB2, MTA3, MTDH, MTF1, MTMR9, MYCBP2, MYLK, MYO1B, NAAA, NAT8, NECAP1, NEFH, NEFM, NEMP1, NETO1, NEURL1B, NFIX, NFYC, NICN1, NIPAL1, NKX2-3, NKX2-4, NOB1, NPHP3, NPNT, NPTN, NR4A3, NRF1, NSMAF, NUP43, OAZ3, ODAPH, OR51E1, OSBPL2, OSBPL5, OSER1, OTUD3, P2RY13, P3H3, PAFAH1B1, PALLD, PAPOLB, PAX3, PAX9, PAXIP1, PBLD, PCDH20, PCGF1, PCGF3, PCGF6, PCOLCE2, PDE10A, PDHB, PDXDC1, PDZD2, PEAK1, PER2, PEX3, PGAM4, PHLPP2, PHTF2, PIAS4, PIGA, PIK3R3, PIKFYVE, PKDCC, PLBD1, PLEKHA1, PLEKHB2, PLEKHG3, PMEPA1, PMM2, POFUT4, PPA2, PPID, PPP1R37, PRDM13, PRDM15, PRDX5, PRKAR1B, PRKCE, PRR9, PRSS38, PSG9, PSMA8, PSMB6, PSMC6, PSMD5, PSME1, PSPN, PTCHD3, PTEN, PTF1A, PTGER4, PTPRG, PTPRJ, PTPRQ, PTPRR, PTX3, PWWP2A, RAB13, RAB22A, RAB40B, RAD21, RAD51B, RAET1E, RAMP1, RAP1B, RASGRP2, RASL10A, RASSF4, RB1CC1, RBBP5, RBFA, RBFOX2, RBM20, RBMX2, RBP5, RCAN3, REEP1, RETSAT, REV3L, REXO1, RFFL, RFX1, RGL1, RGS16, RGS17, RGS20, RGS3, RGS7BP, RHBDL2, RHOBTB1, RHOBTB3, RHOT1, RHPN2, RIC1, RIMS2, RNF103-CHMP3, RNF141, RNF150, RNF166, RNF170, RNF20, RNF217, RNF4, RPE65, RPL15, RPL7L1, RPS6KA4, RRAGC, RRBP1, RRN3, RSPO3, RSPO4, RSRC1, RSU1, RTKN, RTKN2, RTN4RL1, RUNX2, RWDD4, RXRB, S100A11, S100A12, S100A2, SAE1, SAGE1, SAMD1, SAMD12, SAMD13, SAMD5, SAR1B, SASS6, SCAMP1, SCARB2, SCD, SCG5, SCIMP, SCN2A, SCN8A, SCRG1, SCRT2, SCYL3, SDC4, SDCBP, SDHAF1, SDHD, SDR16C5, SEC11C, SEC14L6, SEC31B, SEC61A2, SEC61B, SELE, SELENOF, SELENOT, SELL, SEMA3A, SEMA3G, SEMG2, SEPHS2, SERINC3, SERP1, SERTAD3, SESN3, SETBP1, SETDB2, SF3B1, SFXN2, SGIP1, SGK2, SGMS2, SGPP1, SH3BGRL2, SH3PXD2A, SHF, SIK3, SIRPA, SIRT1, SIX1, SKI, SKOR1, SLA2, SLC10A7, SLC12A5, SLC14A1, SLC16A6, SLC16A9, SLC19A2, SLC22A6, SLC24A3, SLC24A5, SLC25A15, SLC25A16, SLC25A24, SLC25A32, SLC25A35, SLC25A45, SLC25A51, SLC25A53, SLC29A3, SLC2A14, SLC2A3, SLC31A1, SLC32A1, SLC35B3, SLC37A3, SLC38A11, SLC38A7, SLC39A11, SLC39A12, SLC39A6, SLC43A1, SLC44A2, SLC44A3, SLC44A5, SLC4A10, SLC4A1AP, SLC52A1, SLC5A12, SLC5A7, SLC6A14, SLC9A1, SLX4, SMAD7, SMAP1, SMC6, SMCO1, SMCO4, SMIM10, SMIM11, SMIM13, SMIM15, SMIM30, SMIM5, SMIM7, SMOC1, SMR3B, SNAI2, SNAP47, SNAP91, SNAPC1, SNAPIN, SNRPG, SNTG1, SNX10, SNX30, SOCS6, SORCS3, SOS1, SOSTDC1, SOWAHC, SOX11, SOX4, SPARC, SPCS3, SPDEF, SPHK2, SPIN1, SPINK5, SPINK7, SPRED1, SPRR2B, SPRR2E, SPRTN, SPRY3, SPRYD4, SPRYD7, SPSB2, SPTBN1, SPZ1, SREK1IP1, SRP19, SRPRA, SRR, SRRD, SSBP3, SSR3, SSRP1, ST3GAL3, ST6GAL2, ST6GALNAC3, ST7, STAC2, STEAP4, STK16, STON2, STRN4, STX12, STX5, STYK1, SUCNR1, SUDS3, SUN1, SVIP, SYCE2, SYN3, SYNJ1, SYNJ2BP, SYPL1, SYT1, SYT4, SYT6, SZRD1, TACC2, TAF1, TAF5, TAFA1, TAGAP, TAL1, TANGO2, TAS2R5, TBC1D8, TBPL2, TBX20, TBX3, TCAIM, TCF12, TCF21, TCF24, TCF7L2, TCFL5, TCHH, TCL1A, TCP11L1, TDRD1, TEAD1, TEAD4, TECPR2, TEDDM1, TEF, TEKT4, TENM1, TENT4A, TESK1, TEX46, TFAM, TGFB1I1, TGFB3, TGFBR2, TGIF2LX, TGIF2LY, THPO, TIE1, TIGD3, TLX2, TM4SF1, TM4SF20, TMBIM1, TMCC1, TMCC3, TMCO4, TMED5, TMEFF2, TMEM100, TMEM106C, TMEM127, TMEM143, TMEM156, TMEM170A, TMEM174, TMEM178B, TMEM200B, TMEM213, TMEM214, TMEM218, TMEM229A, TMEM236, TMEM237, TMEM239, TMEM240, TMEM242, TMEM255A, TMEM266, TMEM267, TMEM64, TMEM74, TMEM87A, TMEM87B, TMEM88, TMEM95, TMEM97, TMOD3, TMPRSS11B, TMPRSS4, TMSB15A, TNFRSF11B, TNFSF15, TNRC6B, TOB2, TOMM70, TOX3, TP63, TPD52L3, TPH2, TPM3, TPMT, TPRG1L, TPRX1, TPT1, TRAF3, TRAPPC8, TREML1, TRH, TRHR, TRIB2, TRIM33, TRIM38, TRIM41, TRIM48, TRIM6, TRIP13, TRMT11, TRPM1, TRPS1, TSC1, TSHZ1, TSLIG1, TSPAN1, TSPAN8, TSSK3, TSTD2, TTC28, TTC34, TTN, TTYH1, TULP4, TWF1, TXN, TXNIP, TXNRD1, TYW2, UBASH3B, UBE2E3, UBE2J2, UBE2Z, UBXN4, UCP1, UCP3, UEVLD, UFD1, UFL1, UFM1, UGT2B28, ULBP1, UNG, UPF3A, UQCC1, UQCR11, UROS, USP10, USP16, USP27X, USP28, USP45, UTS2, UVRAG, VASP, VAT1L, VAX2, VDAC3, VEZT, VGLL3, VHL, VN1R1, VPS35, VPS36, VPS4B, VPS54, VSNL1, VSX1, VWA5B2, VWA8, WBP2, WDR82, WEE2, WIPI1, WNT16, WNT2, WRNIP1, WWP2, XKR9, XPR1, XYLT2, YARS1, YIF1B, YIPF4, YIPF7, YPEL4, YPEL5, YTHDF2, YWHAZ, YY1, ZAP70, ZBED8, ZBTB2, ZBTB22, ZBTB35, ZBTB37, ZBTB40, ZBTB7C, ZC2HC1A, ZC2HC1B, ZC3HAV1, ZCCHC24, ZCCHC9, ZDHHC14, ZDHHC5, ZEB2, ZFC3H1, ZFP36L1, ZFP69B, ZFP91, ZFPM2, ZG16, ZGRF1, ZKSCAN2, ZKSCAN7, ZNF124, ZNF135, ZNF140, ZNF17, ZNF195, ZNF214, ZNF224, ZNF256, ZNF264, ZNF274, ZNF281, ZNF286A, ZNF287, ZNF3, ZNF322, ZNF33B, ZNF346, ZNF37A, ZNF382, ZNF396, ZNF41, ZNF415, ZNF420, ZNF440, ZNF449, ZNF48, ZNF511, ZNF514, ZNF521, ZNF544, ZNF560, ZNF563, ZNF578, ZNF629, ZNF638, ZNF648, ZNF654, ZNF660, ZNF664, ZNF667, ZNF70, ZNF721, ZNF747, ZNF765, ZNF772, ZNF790, ZNF791, ZNF80, ZNF804A, ZNF805, ZNF83, ZNF837, ZNF99, ZNRF4, ZSWIM3

Column: 41598_2019_40915_MOESM3_ESM.xlsx-Table_Final-Unnamed_5
Caption: cardiac differentiation, miRNA target prediction was performed using the Ingenuity software (Qiagen). In total, **1**  Supplementary Dataset 1
Genes (912): AASDHPPT, ABCA1, ABCB6, ABCC12, ABRAXAS2, ACADL, ACBD7, ACSL4, ACSM5, ADD3, ADGRE3, ADGRG1, ADGRL4, ADORA2A, ADRA1A, AEBP2, AFAP1, AFAP1L1, AFM, AGAP3, AGBL4, AHNAK, AJAP1, AK2, AK4, AKAIN1, AKAP1, AKIRIN2, AKT3, ALPL, ALS2, AMMECR1L, ANGPT1, ANGPTL1, ANGPTL5, ANKMY2, ANKRD13A, ANKRD13C, ANKRD18B, AP1S1, AP1S2, AP1S3, AP2A2, AP2M1, AP3M1, APBB1IP, APLP2, APOC3, APPBP2, AQP1, ARHGAP10, ARHGAP29, ARHGAP30, ARHGAP42, ARHGEF37, ARHGEF6, ARL15, ARL4C, ARL8B, ARMCX2, ARPC1B, ARPP21, ART4, ARX, ASF1A, ASGR1, ASRGL1, ASXL3, ATF2, ATG4D, ATL2, ATP10B, ATP13A4, ATP2B1, ATP2B2, ATP2B4, ATP5F1E, ATP5MC3, ATP5MJ, ATPAF1, ATXN3L, AUP1, AURKB, AVPI1, AZGP1, AZIN1, B3GALNT2, B3GAT1, B3GNT5, B3GNT7, B4GALNT2, BAZ2B, BCL2, BCL2L15, BCL2L2, BCL7B, BIN1, BIRC2, BLOC1S5, BMP1, BMPR1A, BNIPL, BOC, BOD1L2, BPGM, BPIFC, BTBD16, BTG3, C11orf87, C14orf132, C1QL3, C1QTNF7, C1orf185, C22orf15, C2orf66, C2orf76, C3orf22, C3orf38, C4orf17, C4orf46, C5orf52, C9orf153, C9orf72, C9orf85, CA11, CA12, CA14, CACNG2, CAMK1, CAMK2D, CARTPT, CASP3, CATSPER2, CATSPERE, CAV2, CBFA2T3, CBFB, CBLL1, CBX1, CCDC144A, CCDC158, CCDC40, CCDC6, CCDC73, CCDC89, CCER1, CCND2, CCNH, CCNI2, CCNT2, CCNY, CCP110, CCRL2, CCT5, CCT8, CD163, CD164, CD200, CD226, CD28, CD300LF, CD5, CD80, CD8B, CDADC1, CDC14A, CDC25B, CDCA7L, CDCA8, CDH11, CDH20, CDH4, CDH8, CDK12, CDK14, CDK2AP1, CDK6, CDO1, CEACAM6, CEBPZOS, CENPL, CEP128, CEP19, CEP83, CEP85L, CEP97, CFAP97, CHCHD3, CHCHD5, CHCT1, CHD5, CHFR, CHMP3, CHN2, CHP1, CHRDL1, CHRM2, CHST9, CLEC5A, CLIC4, CLIP4, CLMP, CLPX, CLVS1, CMA1, CMYA5, CNDP1, CNGB3, CNTD1, CNTF, COL5A3, CORO1C, COX10, COX5A, CPNE8, CREB5, CRISP1, CRISP3, CROT, CSAG1, CSF2RB, CSRNP2, CST4, CTAG2, CTDSPL, CTNNBIP1, CTSC, CTXN2, CXCL14, CXCL17, CXCL9, CXCR4, CYBB, CYBRD1, CYCS, CYP1B1, CYP27A1, CYP4F11, DAZL, DCBLD1, DCBLD2, DCUN1D3, DDIT4, DDX3Y, DECR1, DEDD2, DEFB118, DEGS1, DENR, DEUP1, DHH, DHRS9, DHX38, DIPK2A, DKK2, DLG5, DLX6, DMRTA2, DMTF1, DNA2, DNAAF19, DNAJB4, DNAJB5, DNAJC13, DNAJC24, DNAJC30, DNAJC5, DNAJC7, DNASE1L3, DNER, DNM2, DPEP2, DPF1, DPPA5, DPY30, DPYSL3, DR1, DRAM1, DRAP1, DRC4, DRC5, DSC2, DSG3, DSN1, DUSP14, DUSP19, DUSP21, DUSP22, DUSP4, DUXA, DVL3, DYNC2H1, EAF1, EBF1, EBF2, EDEM1, EFCAB14, EFEMP2, EFNB1, EFNB3, EGR1, EIF2AK3, EIF3M, EIF4G2, ELAVL3, ELF5, ELMOD1, ELOC, ELOVL5, ELOVL6, EME1, EMP1, EMP2, ENTHD1, EOMES, EPCAM, EPHA5, EPHA7, EPHB2, EPHB6, EPM2AIP1, ERF, ERMN, ERN1, ERV3-1, ESCO2, ESRRG, ETS1, ETV3, EVA1C, EVC2, EXOC4, EXOSC9, EZR, FAM120AOS, FAM151B, FAM168B, FAM169A, FAM177A1, FAM221B, FAM222B, FAM76B, FAM86B1, FANCB, FBN2, FBXO28, FGF17, FGF18, FGF20, FHIP1B, FHL5, FJX1, FKBP14, FLRT2, FMO5, FMR1, FNBP1, FNDC9, FNIP1, FOS, FOXA1, FOXC1, FOXL2NB, FOXO1, FPGT, FRS2, FSBP, FSCB, FSHB, FSTL5, FTSJ3, FUNDC2, FUT8, FYB1, FZD3, GABARAPL2, GABRA1, GABRA2, GALNT3, GALNT7, GAPT, GARIN1B, GAS2, GATAD1, GBP5, GCM2, GCNT2, GCSAM, GDE1, GDF10, GDF6, GDF9, GDI2, GDNF, GDPD1, GDPD2, GFOD1, GGT7, GINS3, GLIPR1L1, GLRB, GMNC, GMPS, GNAI3, GOT2, GP2, GPC3, GPD1L, GPKOW, GPM6A, GPN1, GPR17, GPR37, GPR50, GPR52, GPR6, GPR65, GRAP2, GREM1, GRIA4, GRPR, GSTM2, GTF2E2, GTF3C1, GUCA1A, GUCA1B, GULP1, GYPE, H1-0, H2AZ2, H2BC9, H3C1, H4C9, HAPLN1, HAPSTR1, HARS2, HAS2, HASPIN, HAUS8, HAVCR1, HCAR2, HCAR3, HDAC8, HDHD2, HDX, HELLS, HGSNAT, HHAT, HHEX, HINT2, HLA-DRB5, HMCN2, HMG20A, HMGA2, HMGN4, HMX1, HNF4G, HOXA13, HOXB2, HOXB7, HOXC8, HOXD10, HOXD4, HRNR, HS6ST3, HSD17B2, HSPH1, HTN1, HTR7, HYAL4, IDE, IFI44, IGF1R, IGFBP5, IHO1, IL11, IL12RB2, IL1B, IL23A, IL6ST, IL7R, IMMP2L, INTS2, IPCEF1, IPO7, IPO8, IQCJ-SCHIP1, ISM1, ISX, ITGB4, JAK2, JARID2, JDP2, JPH3, JRKL, JUN, KBTBD2, KCNA3, KCNA5, KCNK9, KCTD1, KHDRBS3, KIF13A, KIT, KITLG, KLF11, KLF12, KLHL27, KLHL28, KLLN, KMT5A, KPNA4, KRABD1, KRTAP19-2, KRTAP4-5, KXD1, LAMP1, LANCL1, LAPTM4B, LAX1, LCA5L, LCOR, LDHB, LEPROT, LIN9, LMO4, LMOD3, LNPK, LPAR4, LPIN3, LRCH2, LRFN5, LRIT2, LRIT3, LRMDA, LRP12, LRR1, LRRC2, LRRC4, LRRC57, LRRC8D, LRRN3, LSM1, LSM5, LSMEM1, LTAP1, LY6G6D, LY6G6F, LY9, LYPLA1, LYPLAL1, LYRM2, MAD2L1, MAEA, MAFG, MAGEB4, MAGEB5, MAGEF1, MALL, MAN1A2, MANEAL, MAP1LC3B, MAP1LC3B2, MAP9, MAPRE2, MARCHF1, MARCHF10, MARCHF3, MARCHF7, MAT2A, MBNL1, MBNL3, MCAT, MCCD1, MCHR2, MCL1, MCOLN1, MCU, MDM2, MED29, MED4, MEF2A, MEFV, MEIS1, MEIS2, MFAP3L, MFSD11, MFSD6, MGAT3, MIA2, MICAL3, MICU3, MINAR2, MLLT3, MME, MMGT1, MMP3, MMP9, MMUT, MNT, MOB1B, MOCS2, MORN4, MPI, MPZL1, MPZL2, MPZL3, MRFAP1L1, MRPL19, MRPL42, MRPL57, MRPS17, MRPS34, MS4A6A, MTMR6, MTMR7, MTRFR, MUC4, MYCBP, MYCT1, MYF6, MYH15, MYO10, NAA40, NALF2, NANOGNB, NAPG, NARS1, NBEA, NBR1, NCKAP1L, NCOA7, NDP, NDRG2, NDRG3, NDRG4, NDUFB5, NEBL, NECTIN3, NEMP2, NEU1, NEUROG1, NEUROG2, NEXMIF, NFATC1, NFE2L3, NFIC, NFKBIL1, NKAPD1, NME7, NOP10, NOVA1, NPPA, NR3C2, NR4A2, NR5A2, NRBF2, NSD3, NSG1, NSMCE3, NSMF, NUAK1, NUBP2, NUDT13, NXPE3, NXPH4, OCM, OCM2, OPALIN, OPRK1, OR2B6, OR52E8, OSCAR, OSR2, P2RX1, P2RY12, PAK5, PALM2AKAP2, PANK1, PAOX, PAQR7, PARVG, PATE4, PBRM1, PBXIP1, PCDH10, PCDH11Y, PCDHB14, PCMTD1, PDCD6, PDE3A, PDE4A, PDE4D, PDHX, PEX1, PEX19, PFDN6, PFN2, PGBD1, PGGT1B, PGM2L1, PHF24, PHF6, PHKA1, PHOX2B, PID1, PIEZO1, PIK3CB, PIN4, PITHD1, PITPNA, PITX2, PJA1, PLA2G12B, PLA2G2C, PLA2G2E, PLAG1, PLCXD3, PLD6, PLEKHG7, PLEKHS1, PMP22, POF1B, POLH, POLR2K, POTEC, POU2F2, POU3F2, PPARGC1B, PPAT, PPCS, PPEF2, PPIC, PPIL4, PPM1K, PPP1R1C, PPP1R3E, PPP2CA, PPP3R1, PRADC1, PRAMEF12, PRAMEF22, PRDM1, PRDM16, PRDM8, PRELID3B, PRKAA1, PRKAB2, PRKAR2A, PRKD3, PRKRA, PRKRIP1, PROC, PROSER3, PRP4K, PRPF38A, PRR11, PRR15L, PRR23B, PRRG1, PRRX1, PRXL2C, PSPH, PTAR1, PTCD3, PTPRU, PURA, PWWP3B, RAB27A, RAB30, RABEPK, RAD54B, RAP2C, RASGEF1B, RASGRF1, RBM48, REM1, REV1, RFC1, RFC3, RFX7, RGS13, RLBP1, RNASE11, RNF11, RNF13, RNF152, RNF2, RO60, RP2, RPL22L1, RPS23, RRM2, RTN4, RUNX1, S1PR3, SBK1, SCAPER, SCGB2A2, SCHIP1, SEPTIN11, SEPTIN4, SERPIND1, SHC1, SHOX, SLC17A4, SLC25A29, SLC25A3, SLC25A48, SLC4A7, SLC9A2, SLFN13, SMAD9, SMOX, SOCS2, SOCS5, SOD1, SPC24, SPICE1, SPOCK1, SPOCK3, SRSF4, SSH2, SSX2IP, STAMBP, STX16, SYT14, TAC3, TAF5L, TASOR, TBX1, TCEANC, TCF4, TEDC2, TEK, TENT2, TENT5A, TET3, TFEC, TGIF1, TINF2, TMED10, TMED7, TMEM123, TMEM132D, TMEM33, TMEM51, TMEM69, TMF1, TMPO, TNFSF10, TNPO1, TOP1, TOP2A, TOX, TPD52, TRIM24, TRMT10C, TSLIG2, TSPAN3, TSPYL1, TTC19, UBE2D1, UBE2F, UBE2NL, UBR1, UGT2A3, UHMK1, USP6NL, VEGFD, VTI1B, WASL, WDR47, WNK3, WRAP73, XCR1, XG, YAE1, YPEL2, YRDC, YWHAG, YWHAQ, ZBED8L, ZBTB34, ZC3H12A, ZEB1, ZFAND3, ZIK1, ZMYM6, ZMYND12, ZNF107, ZNF141, ZNF177, ZNF181, ZNF260, ZNF302, ZNF430, ZNF431, ZNF451, ZNF493, ZNF518B, ZNF559-ZNF177, ZNF572, ZNF577, ZNF616, ZNF630, ZNF658, ZNF66, ZNF678, ZNF792, ZNF93, ZRANB2
